Paper: PMC9817275
Source: Rummagene, which extracts columns of genes from supplementary tables. Genes are given as human symbols even where the study used another organism, and not in the table's order.

Column: 41232_2022_Article_252.nxml--Gene_symbol
Caption: MicroPrep (Zymo Research, Orange, CA, USA), according to the manufacturer’s protocol. The total RNA (**1**)  Oligonucleotide primers used for real time-polymerase chain reactionBCL2A1CCL3CXCL1CXCL2F13A1F13BGAPDHCXCL8STAT1TRAF1
Genes (10): BCL2A1, CCL3, CXCL1, CXCL2, CXCL8, F13A1, F13B, GAPDH, STAT1, TRAF1
